Source: Rummagene, which extracts columns of genes from supplementary tables. Genes are given as human symbols even where the study used another organism, and not in the table's order.

Genes (175): AASDHPPT, ABCE1, ABTB3, ACKR3, ACTN1, ADCY2, AHNAK2, AKR1C1, AKR1C2, ANTXR2, ANXA1, ARHGEF3, ASRGL1, B3GAT2, BCKDHB, BOC, BRCC3, C1S, C1orf52, CAAP1, CADPS2, CAPRIN2, CCDC14, CCDC28A, CCDC47, CCDC9B, CCT2, CD163, CDCA7, CHORDC1, CLASP1, CLIP4, CNTN1, COA7, COL8A1, CORO1C, CRNKL1, CUTC, CXCR4, DAAM1, DCAF5, DCLK1, DDX55, DERA, DPYSL3, ECM2, EDNRA, EDNRB, ELAVL1, EMP1, EPC1, ETNPPL, ETS2, EZR, FAS, FIBIN, FOS, FRMD6, FRY, FYB1, GABRG1, GASK1B, GJA1, GLIS3, GPR27, GRAMD2B, HAPSTR1, HEATR5A, HNRNPUL2, HSPB8, IGDCC4, IL17D, IL17RD, IL18R1, IL27RA, IRX3, KDM3A, KIAA1671, KITLG, LBH, LHFPL3, LRATD2, LRIG1, MAOB, MAP3K20, MGST1, MID1, MOSPD1, MYO5C, NBN, NCBP2, NEBL, NEK11, NKAIN2, NPEPPS, NR2F1, NTRK2, NUDT19, OLIG1, PAN3, PBX1, PCGF5, PHEX, PHF20L1, PIRT, PLCL2, PLCXD3, PLEKHA5, PLSCR1, PLSCR4, PNMA2, PPP3CA, PRDM5, PRIMA1, PRKCI, PRKD3, PRKX, PROSER1, PTPRC, RAB29, RAB3GAP1, RAPGEF5, RASL12, RCN1, RCN2, RFX4, RGS7, RIMKLB, ROCK2, RORA, RRP36, SAP30, SEMA6D, SIPA1L1, SKIL, SLC14A1, SLC16A1, SLC16A9, SLC25A43, SLC39A10, SLC44A3, SLC7A11, SLC7A2, SMAD5, SMIM19, SNTB2, SP3, SRGAP1, STAG1, STON1, SUDS3, TEAD1, TIPARP, TJP2, TMEM125, TMEM150C, TMEM50B, TMTC1, TMX4, TNIK, TOB1, TRMO, TRMT13, TSPAN6, TTC28, UNC119B, UNG, USP33, VCAM1, VSIR, XK, YWHAH, ZHX2, ZNF391, ZNF410
Column: Table3.XLSX-DEGs-Table_S1_Differentially_expressed_mRNAs_with_log2_fold_change_1_and_P_value_0_01
Caption: Click here for additional data file

Genes (5): PPP3CA, SMAD5, SRGAP1, TSPAN6, TUG1
Column: fgene-13-1011350.nxml--DElncRNA_s
Caption: declare the related ceRNA axes with lncRNAs in periplaque regions in MS (Figure 4). **Table 1**  Details of competing endogenous RNA axesSLC7A11CTNND1KDM3AUNGANXA1GJA1NTRK2FASSP3ELAVL1FOS

Genes (11): ANXA1, CTNND1, ELAVL1, FAS, FOS, GJA1, KDM3A, NTRK2, SLC7A11, SP3, UNG
Column: fgene-13-1011350.nxml--DEmRNA_s
Caption: declare the related ceRNA axes with lncRNAs in periplaque regions in MS (Figure 4). **Table 1**  Details of competing endogenous RNA axesSLC7A11CTNND1KDM3AUNGANXA1GJA1NTRK2FASSP3ELAVL1FOS

Paper: PMC9619104
